Paper: PMC11848190 (part 2 of 4)
Gene lists read by software from the paper's tables and supplementary files (Rummagene). Names were converted to human gene symbols, whatever the organism studied; row order is not kept.

Column: ALZ-21-e14504-s003.xlsx-Microglia_signatures-Xeno_tCRM
Genes (261): SPNS2, H2AC18, NABP1, EGR3, COQ7, EGR2, SELPLG, CSF3R, YPEL2, HTRA1, GLUL, TMEM119, RPL22L1, ADAP2, H3-3B, ZFAND5, CTSB, FOSB, RGS2, TRA2A, FOS, GTF2B, HHEX, FAM53C, TLR4, RNF166, TASL, FAM133B, UBAC2, CNPY3, AFF4, JUN, HERPUD1, ABI3, PMAIP1, NLRP3, VSIR, DDIT3, PPP1R10, NR4A1, ZFP36, AOAH, DNAJB1, PCBP1, PPP1R18, CCNH, FSCN1, IFI30, HSP90AA1, RASAL3, SLC16A3, BIN1, CLK1, H4C3, SCAMP4, RGS1, MXD4, ADORA3, GSTM3, C6orf62, YME1L1, EIF4A2, ARID5A, HSPA1A, GPR183, IPCEF1, VAMP2, NMRK1, C12orf57, H4C5, CD300A, CKB, H2BC21, RPN2, HSPA1B, SGK1, TLE4, HAVCR2, LPAR5, PLK3, OSM, PLD4, CHMP1B, PTAFR, RIN2, DDX3X, CCL3L1, SLC38A2, EPC1, EGR1, ITM2C, IER3, MORF4L2, ABCG2, HNRNPA2B1, NFIC, LPAR6, OLFML3, ACY3, RSRC2, HES1, BIN2, CIRBP, SLC31A2, REEP4, STAT3, LMO4, SF1, CLEC7A, GNA15, PTCH2, BTG2, OLR1, SLCO2B1, ARL4A, IFRD1, B3GNT5, PPP1R15A, PTP4A1, CH25H, CSRNP1, IER2, XBP1, TUBA1A, MIDN, ATF7IP2, CCND1, CITED2, PLD3, ATF4, DDX5, ARHGAP22, RNASE6, H1-10, ARF4, RGS19, HSPH1, TAL1, BLNK, P2RY13, SNX18, SLC2A3, SPRY1, ARRDC3, SAT2, CD69, CORO1A, IL16, PTGS1, NFKBID, PIP4P1, JOSD1, CEBPB, CYTH4, SUCNR1, TAGAP, EIF5, PHACTR1, GAL3ST4, CSF2RA, SLC29A3, TBXAS1, IL10RA, RGL2, RHOB, YWHAH, CCL3L3, SRSF7, HMOX1, OTULINL, GPX1, SIPA1, STK17A, SAT1, VASH1, GATAD1, SPRY2, DUSP1, GABARAPL1, PRPF38B, MEPCE, TNFRSF1A, CDKN1A, DAZAP2, NR4A2, GIMAP1, LYL1, LAPTM5, STK4, PMEPA1, PPIG, GADD45B, CEBPD, INTS6, ZNF503, GATM, JUNB, HSPE1, CCL4L2, SUSD3, RAC1, NDE1, FRMD4A, HSPB1, SSBP2, TSC22D3, KLF6, JDP2, ARRB2, STING1, IDS, H1-0, MCL1, TRA2B, OTUD1, ARHGAP25, C5AR1, HSPA6, CCL4L1, SRSF3, NINJ1, BTG1, TSPAN14, SPIDR, SKIL, PDK4, PRDM1, OPRM1, TXNIP, KLF2, MKNK1, CREM, RAB3IL1, CCNL1, TSC22D2, DNAJB4, UBC, DNAJB6, SRGAP2, BRD2, PNRC1, HNRNPA0, ZFP36L1, CSF1R, FGF20, SERPINB9, ID2, HSPA8, JUND, ZFP36L2, INKA1, PLEKHO1, IGF1, TMIGD2, LAT2, IL3RA, TM6SF1, GLIPR1, TMEM107, RASGEF1C, SERTAD3

Column: ALZ-21-e14504-s003.xlsx-Microglia_signatures-Unnamed_16
Genes (231): TIMP1, LGALS1, HLA-C, EBI3, IFI6, FABP5, HLA-DRA, HSP90B1, RPL12, PTPRC, CXCL10, CD58, RPS13, ISG15, RAMP1, RPL38, S100A8, RPL39, PRDX1, RPL28, KTN1, NIBAN1, EEF1A1, TNFAIP3, CCL8, XAF1, RPS28, CD74, EEF1D, SOCS6, RPS3, HLA-DRB1, RPL7, IFI44L, RPS6, LCP1, PLA2G7, TOMM7, RPS4X, MT-ND4L, RPS15, FTL, RPS12, RPL22, S100A9, HLA-DMA, CD9, RPS14, IFITM2, SRP14, RPL18, SH3BGRL3, DBI, RPL24, GYPC, GAPDH, UBA52, SOD2, IFIT1, LY6E, GPNMB, B2M, DDX21, FCER1G, CCL4, IFITM3, UBL5, CD63, GNG5, APOC1, PSME1, IFI27, RPL32, S100A13, CANX, ATP6V1F, RPL9, PFDN5, GPX4, TYMP, RPS24, RPL30, CCL3, NPC2, LIPA, PEBP1, RPS8, CSTB, RPL13, TLR2, RPS16, RPS4Y1, SLC1A3, RPL3, RPS7, RPS27A, RPL26, RPL10, FCGR1A, PDPN, ANXA5, TPT1, POU2F2, ASAH1, HLA-DPB1, RPL36, RPL14, FAU, RPL27, CCL2, PPM1G, RPL5, CYFIP1, RPS18, TMSB4X, LGALS3, RPL27A, RPL35A, ALAS1, HLA-DQA1, GPR84, MT-ND3, MT-CO2, IL1RN, RPL31, C1QB, S100A11, EPSTI1, FTH1, HLA-DPA1, SERF2, ACSL1, RPL18A, RGCC, RPL23A, IFIT3, SAMD9L, RPS21, RPL19, RPS23, NDUFB2, OST4, RPL41, ATOX1, RPL6, RPS29, RPS19, RPS5, MS4A7, RSAD2, RPS2, COX4I1, COX6C, PPA1, RPL8, NPM1, SPP1, RPLP1, RPL37A, HLA-DRB5, LAP3, RPL13A, BCL2A1, RPS27, ATP5F1E, CD36, SRI, ITGB1, RPS3A, RPS11, RPSA, RPL23, NACA, PLSCR1, RPL37, NAP1L1, PSME2, KCNJ2, TLN1, RPL29, MT-ND2, RPL35, RPL11, SH3BGRL, CD44, RPS9, COXFA4, CYBB, RACK1, CHCHD10, PARP14, RPS25, RPL7A, TNFAIP2, RPL21, RPL10A, RPS20, CHI3L2, RPLP2, COX7C, CD163, GCH1, CTSS, MX1, NUCLEOLIN, ELOB, MSN, MT-ND1, STAT1, RND3, UQCRB, YBX1, APLP2, CXCL8, IL1B, PRELID1, RPL34, RPLP0, TFRC, MX2, EEF1B2, MT-CO3, HINT1, TGFBR1, CD48, RPS15A, MT-ATP6, SCIN, SDCBP, IL4I1, RPL15

Column: ALZ-21-e14504-s003.xlsx-Microglia_signatures-Xeno_CRM-1
Genes (187): CD83, EGR3, HAVCR2, UBE2J1, GYPC, LIMD2, RTTN, ZFP36, FAM53C, PPP1R15A, CIRBP, ARHGAP25, OLR1, KLF6, PHACTR1, SCAMP4, KLF2, MS4A7, RGS1, IL1B, EDN1, PCBP1, ADORA3, ATF4, JUND, HES1, ARF4, CEBPD, HSP90AA1, CD14, SGK1, APOE, PTGER4, NFKBID, GPX1, HSPA1B, C5AR1, GLUL, EIF4A2, PTCH2, IFI30, DHRS7, SLC2A3, PMAIP1, HSPE1, MIDN, MAFB, HSPA1A, IFRD1, SLC31A2, CLEC7A, CCL4L1, GPR183, GABARAPL1, TAGAP, IER5L, YME1L1, SPRY2, SLC38A2, CCNH, TNF, TUBA1A, EGR1, CLK1, ASAH1, CD37, SLC1A3, MEPCE, FPR1, TMEM107, NFKBIA, CTSB, DNAJB1, C12orf57, NR4A1, ARID5A, CHMP1B, SCPEP1, HSPB1, CCL4L2, CTSZ, CDKN1A, PPP1R10, MGAT1, GADD45B, DHRS9, TRA2B, SOCS6, AKIRIN2, ZFP36L1, CCNL1, NMRK1, VMP1, SPRY1, IER2, NCK2, IPCEF1, SAT1, FOS, ARL4A, LILRB4, H2AC18, TSC22D3, UBAC2, RPL22L1, NAGK, BTG1, DDIT3, RHOB, H3-3B, PTP4A1, NR4A2, HHEX, STK17A, TYMP, IER3, SLC16A3, JUN, BTG2, IDS, PDPN, RGS19, POU2F2, LAT2, HERPUD1, SLC11A1, RGS16, CITED4, TMEM156, HOMER3, SAT2, COQ7, OTUD1, IFNGR2, OSM, GGA1, HMOX1, UBC, TGIF1, PNRC1, SPP1, SQSTM1, CCL3L1, ID2, JOSD1, GPN3, CD69, TREM2, STAT3, DDX5, CITED2, CTSD, CCL3L3, BASP1, HNRNPA0, IRF8, TMEM52B, OPRM1, CCL3, BIN1, FCGR1A, CEBPA, PLK3, HSPA5, CH25H, EGR2, EIF4A1, GLRX, DDIT4, FOSB, PDK4, ITGAX, CXCL8, DUSP1, MANF, C3AR1, LMO2, CXCR4, RGS2, SCIN, HLA-B, HPSE, MCL1, JUNB, BCL2A1, CEBPB, EIF1

Column: ALZ-21-e14504-s003.xlsx-Microglia_signatures-Unnamed_18
Genes (92): NKTR, TM9SF2, RPL27A, A2M, FRMD4B, CYBA, HLA-DPA1, LPAR6, SETD2, GLIPR1, P2RY12, IFIT2, CYBB, IL3RA, MARCKS, ENTPD1, ABCC4, CST3, ITM2B, DNAJC10, LST1, RNF213, NSD1, C3, IGSF6, MAP4K4, SLC7A8, AOAH, ZFYVE16, MERTK, RSRP1, C1QA, FGL2, AIF1, AGR2, PSAP, KTN1, CANX, SLC40A1, TLN1, DOCK4, LTC4S, CPED1, IFIT3, SETX, FCGRT, RPL13A, N4BP2L2, C1QB, SPECC1, SIGLEC10, APLP2, P2RY13, LUC7L3, SLC8A1, RB1, LYVE1, ITPR2, CPVL, CX3CR1, IGF1, MPEG1, TMBIM6, CCL4, TLR10, ABCG2, CCDC88A, SLC4A7, JAG1, C1QC, RSAD2, IL6ST, MAF, PKN2, AFF3, ALOX5AP, CSF1R, SLCO2B1, SSR4, TTC14, SSBP2, PRP4K, TM9SF3, MEF2A, FGD2, SON, ARGLU1, HLA-DRA, MRC1, HMGB1, QKI, CSGALNACT1

Column: ALZ-21-e14504-s003.xlsx-Microglia_signatures-Xeno_CRM-2
Genes (470): S100A9, ALCAM, FCGBP, FOS, FLOT1, SLAMF7, PRELID1, PMAIP1, EMP3, HLA-B, NXT1, LIMD2, PEAK1, SDF2L1, EIF5B, CCL3, KDM6B, MORF4L2, FERMT3, RBM3, HAMP, PIK3AP1, NFKBIZ, DYNLL1, IVNS1ABP, CREB3, CH25H, NCK2, CCL8, LIMK2, NR4A1, KPNB1, FKBP5, CLIC1, CEMIP2, PTPN2, STX11, CCL4L1, REL, GABARAPL1, RPL23, HNRNPC, HSP90AB1, RELT, NUP62, NFE2L2, NPM1, SMCO4, NDUFV2, NRARP, IL4R, PIM1, FCGR2A, DPYSL2, SNX11, MT-ATP6, PPP1R15A, RGS2, TANK, PPIF, ATF5, CSF2RB, SAT1, CAMK2D, CXCL8, HES1, ACSL1, DDIT3, PLAUR, SLC16A3, TMEM176B, ENPP2, SEC61G, TNF, HDGF, MT-ND2, BTG3, SNRPB, NR4A2, CCT6A, ENO1, RBM8A, RPL7, ALAS1, VOPP1, TNIP3, PHACTR1, SH3RF3, IKBKE, ZFP36L1, FNDC3B, PDK4, PTGER4, CHST11, RPL22L1, YME1L1, ZFAND3, CD40, CXCL1, PLTP, SPPL2A, RASGEF1B, ANKRD12, GADD45B, RANBP1, DNAJB11, ACP2, RAB13, GALE, RAN, DUSP2, DAPP1, CHI3L2, IRAK2, EGR1, EGR3, SNRPD1, RGL1, BCL2A1, SCO2, SELENOS, STOM, HIVEP2, MCTP1, TMEM107, CCT2, PFN1, PTP4A2, HIF1A, IL18R1, STX4, CEBPD, MIF, GCH1, OLR1, FAM107B, IL21R, CHCHD7, DDX5, SQOR, NME1, GCNT2, HSPE1, CASP4, CCL4, SELENOK, LMO2, RAB5A, CYLD, PSTPIP2, LYN, NFKB2, G0S2, TNFAIP6, RNF144B, RHBDF2, CCL3L3, CITED4, NUMB, AHR, STAT3, HSPA13, HSPA9, NCF1, ARL4A, JUN, TNFSF15, KLHL5, MFSD2A, DDX3Y, DDX21, TOMM40, DNAJB1, ABCF1, CTSH, CD58, MYC, SQSTM1, RND3, CEBPB, LILRB1, FCER1A, CIMAP1B, PDCD5, S100A8, GTF3C6, NIFK, ARFGAP3, YBX3, BCL3, SLC11A2, TSC22D3, PPP1R15B, RNASEK, GPATCH4, TNIP1, ARHGDIA, EIF2A, PRMT1, FAM110B, H3-3B, TLR2, SEC61B, EIF3J, IL1RN, HSPA1A, TGFBR1, CD83, PTPN1, TNFRSF4, HSPA8, PPM1G, SOCS6, KLF6, NOP16, MAML2, MRPL14, GPR65, FTH1, GNL3, PLK3, WDR43, RCN1, TMEM131L, MAFB, IER3, EML4, NFKBIA, IL1B, MIDN, PIM3, NABP1, SRGN, ARHGAP31, RGS16, CCL4L2, SRC, PNRC1, FCGR1A, FBRS, ETS2, SPP1, EDN1, LRG1, G3BP1, IL4I1, SLC1A3, ABCE1, HSPA5, IFRD1, NFKB1, PRRC2C, NIBAN1, GTPBP4, EGR2, CD36, BCL6, MT-ND4L, PLSCR1, RABGGTB, LDHA, HIVEP1, GPR132, SNX10, SLC3A2, TMEM176A, TAF1D, VASP, IER5, GPR84, LCP2, TOR3A, ZFP36, RELB, B4GALT1, ACER3, FPR1, ELL2, CNTNAP2, SLC2A6, DBI, TRAF3, SOCS3, KLF3, TNFAIP3, MANF, CMTM3, IRF1, CXCL10, SLC31A2, IL32, MAD2L2, EFHD2, P4HA1, GRINA, CCL2, CFLAR, DNAJA1, IFITM3, TAP1, YWHAG, BATF, CCT5, RAPGEF2, BASP1, NRP2, SNRPG, CD14, CCNL1, PITPNB, ELOVL5, PTPRC, RGS1, IFI30, MTHFD2, ETV6, MCL1, UBE2J1, RHOB, CD48, FKBP2, DUSP6, RASSF4, COX7A2, ID2, HIVEP3, HERPUD1, DDIT4, PA2G4, RILPL2, BIRC3, EIF4A1, SRI, CALHM6, UBE2D3, CYCS, PLAGL2, SLC11A1, OTUD1, VMP1, SERPINB9, TYMP, RUNX1, NFKBID, LACTB, TRA2B, NECTIN2, PDE4B, LAP3, EIF2S2, MYO1G, SDCBP, CD163, JUND, EIF5, SERPINA1, SGK1, PNO1, SIRPA, EHD4, EIF1, B4GALT5, PTGS2, EIF2S1, SLC1A5, CD44, PSMC4, IER2, LYRM4, TFRC, TPD52, FFAR2, BAZ1A, AZIN1, SLC25A5, PEA15, H2AC18, CLIC4, CCT3, JUNB, ZBTB10, IL17RA, HSP90AA1, TCF7L2, ELOC, EIF5A, TRIB1, CLEC7A, PPP1R14B, PPP1R10, NFAT5, PSME2, U2AF1, LYSMD2, IL6, ZC3H15, NFKBIE, CTSC, CUL1, ADGRE1, IL1A, HLA-A, OSM, PUM3, GPR137B, PLEK, FOSB, SERPINB1, HSPA1B, GRAMD1A, NAMPT, ATF4, UGCG, EBI3, PPA1, MAP1LC3A, UBAC2, EHD1, MT-ND1, MAP3K8, HNRNPA1, MT-ND3, C3AR1, SOD2, DUSP1, BID, CRIM1, TIFA, DRAM1, NOP58, KLF2, JAK3, SPATA6, IFNGR2, ADGRE2, GCA, LACC1, ANKRD22, XBP1, CCL3L1, GK, HSPD1, SQLE, ARF4, CD69, DENND3, TNFAIP2, FAM53C, PTP4A1, MRPL52, DSE, POU2F2, SRSF2, KCNJ2, ICAM1, CDKN1A, PAG1, SRM, TAPBP, C12orf57, SNRPF, SLC7A5, BTG2, GRB2, SKIL, NOP56, HNRNPAB, SLC2A3, MTHFS, LGALS1

Column: ALZ-21-e14504-s003.xlsx-Microglia_signatures-Unnamed_20
Genes (496): SLC40A1, TRIM38, PRPF38B, BPTF, CALM2, RNASE6, LYL1, CD300A, MIS18BP1, RPL13, OSTF1, AP2M1, NPC1, PTPN14, IDH2, REEP3, CD2AP, BROX, HP1BP3, MKNK1, C3, NDRG2, SPECC1, ACY3, PYCARD, GAL3ST4, CST3, CCS, LPCAT2, APPL2, HLA-E, GNG7, SALL1, OAZ1, MARCKS, CD164, KCTD7, ADAM28, MGST2, MBNL1, MEF2C, ZFP36L2, ATRAID, BRI3BP, SRRM2, CYBA, CPED1, TRAF3IP3, SYT6, LAPTM4A, CD33, STMN1, ARHGDIB, GATM, MYCBP2, ARPC1B, TMEM179B, A2M, ATF7IP, CSGALNACT1, TYROBP, VKORC1, MGST3, AKAP13, ACTB, SH3KBP1, COPS6, S100Z, CCR1, COMT, ADGRG1, GLIPR1, ADORA3, CD99, VPS13C, CYBB, REX1BD, BCAP31, PLD4, ERP29, GATAD1, TCEA1, TLR4, TXNIP, CX3CR1, ALDH9A1, PCED1B, CYFIP1, YIPF4, ME2, ELMO1, BEX4, CPVL, CD81, ST6GAL1, ZNF280D, PARP1, TLN2, MAML3, RB1, SELPLG, TM6SF1, TLN1, STAB1, NBL1, LPAR5, EVI2B, SNX2, FAM133B, RESF1, IL18, FRMD4A, IL3RA, CAPZB, FYB1, OLFML3, OSBPL11, LAPTM5, IGF1, NDUFC2, GNPTAB, REEP5, ARL6IP5, LUC7L3, HLA-DMB, VDAC1, KRCC1, PPT1, CD46, YPEL2, CNPY3, LPIN2, GIMAP1, LPAR6, TBC1D9, GRN, NCKAP1L, KCNE3, TMEM119, NPC2, APLP2, SCP2, DHRS3, RHOA, C1QC, TMEM9B, RPL34, MMRN1, CCPG1, ELK3, LRRC4, PTTG1IP, TP53INP1, MERTK, RNF13, APPL1, BLNK, SYK, DAD1, P2RY13, HSD17B11, NUDT3, SETD2, SAMSN1, CKLF, ASAH1, CORO1A, LRRC8C, EID1, GCC2, QPRT, PKN2, BIN2, CSF1R, SPCS1, SIGLEC8, STING1, SMARCA2, CREG1, POLD4, TMEM123, NDFIP1, MAML1, BAZ2B, ANKRD44, GTF2I, CYTH4, LY86, NINJ1, SLCO2B1, PCMTD1, TMEM109, PALD1, ENTPD1, SSR1, TNFSF10, WLS, QKI, SARAF, SCAF11, SLC7A8, MRC2, RCBTB2, SERPINB6, LIPA, MLEC, RIN2, ARRB2, GPX1, DOCK8, DOCK4, VSIR, BOD1L1, MRC1, RTCB, TNFRSF13C, NHLRC3, TTC14, NSD1, MPHOSPH8, ATP5MC2, PMP22, ATM, WDR74, PPM1K, NKTR, KCTD12, CD68, SYNGR1, DDX17, CKB, RNASET2, BIN1, SESN3, PMEPA1, CD86, SPATS2L, HMGN3, TMEM50A, HERC5, HPS3, PRDX4, OFD1, ATP6V0B, TMEM14C, MACF1, GALNT1, SAMD9, ANKRD11, NUCKS1, IL13RA1, MPEG1, TMIGD2, PTPRE, TPM1, PDCD4, FOXN3, TMBIM6, IL6R, RNF130, CTSB, RERE, NAIP, ATP5IF1, PIK3R1, ATP5F1E, SCAMP2, LGMN, TUBA1B, CREB3L2, UNC93B1, P2RY12, GPNMB, LEPROTL1, COMMD3, ABCG2, JAG1, GIMAP8, ADAP2, TECR, IRAG2, DHRS9, ARHGAP21, CD4, ABHD12, ARPC3, INPP5D, SLC39A10, CAP1, AIG1, TNFRSF1B, CACNB4, FEZ2, RABAC1, FCGRT, MSRB2, GSTM2, CYSLTR1, CHD9, TMX1, MAF, TSPAN3, CD9, SLC15A2, JMJD1C, FOLR2, FCGR3A, TMEM59, MAP4K4, RSRP1, CEBPA, SORL1, IDH1, SMAP2, RNF213, APOE, MPZL1, DPP7, RGS18, ARHGEF40, ZMAT1, ADISSP, SERPINF1, AOAH, ABCC4, ADRB2, APOC1, N4BP2L2, ADA2, PNISR, OS9, CD63, VAMP8, RPN2, GNAS, IGSF10, MTDH, ZFHX3, GSTM3, TRIM22, ZNF652, IFIT2, PLAT, CD302, C12orf75, DAB2, DST, SUCNR1, MILR1, RACK1, HEXA, CSF2RA, GPR34, CALM1, GOLGB1, REEP4, SH3BGRL, STX7, OTULINL, TAX1BP1, PLD3, ST3GAL6, CTSD, BRI3, IFI16, TEX264, USP53, C1QA, TNRC6B, PRKCA, CLSTN1, CSF3R, SFMBT2, NRIP1, SSR4, CHD7, CUTA, NME3, DEPTOR, FGD2, GM2A, PSIP1, UQCR10, MEF2A, PLXDC2, SNX18, SHTN1, DENND11, HMGB1, OAS1, AIF1, TET2, RTN3, PEBP1, AP1B1, LTC4S, RSAD2, CD84, IL6ST, PTPN18, CHCHD10, GIMAP4, CELF2, SSBP2, RPS27L, RAB32, LHFPL2, HHEX, SNX5, SUSD3, SLC4A7, PHF3, LRPAP1, EVL, SON, ARHGAP12, KRTCAP2, GNB4, METTL9, CCDC50, PIH1D1, SPINT2, ATP8B4, TBXAS1, ARL5A, EPB41L2, ATRX, TIMP2, TMT1A, SEMA4D, ITM2B, RNPC3, ITM2C, TMSB10, HTRA1, TM9SF2, P3H2, LAMTOR4, TMEM80, FRMD4B, SRGAP2, KDELR1, KIF20B, PSAP, TUT4, YPEL3, AXL, TMEM243, CCDC88A, IGSF6, MNDA, TPT1, LAMP1, OCIAD1, SLC8A1, HLA-DRA, TMEM219, SH3BGRL3, GABARAPL2, APBB1IP, MYO1F, ZRANB2, TRIM73, LEPROT, PLXDC1, SAMHD1, ATP6V0E1, TMBIM4, IRF2BP2, EMB, ARHGEF6, TIAM1, IFT74, SETX, CD74, RAC1, RGS10, IFNGR1, IFIT1, TREM2, CMTR2, HPGDS, RCSD1, IGSF21, ACSM5, NACA, DNASE2, ALOX5AP, YWHAH, DIP2A, PCM1, MCOLN1, MXD4, CRYBB1, ARGLU1, LYVE1

Column: ALZ-21-e14504-s003.xlsx-Microglia_signatures-Xeno_RM
Genes (369): CHCHD10, RPLP0, RAC1, ARPC1B, ERH, SNX3, RPS24, ATP5MK, GTF3A, RPL8, GPX4, RPS11, RPL18, BCL7C, MAP2K2, RPL9, LDHB, NDUFB1, GSTP1, TBCA, PFDN5, NDUFB2, SLC25A3, RPS14, ACTB, ATP5MG, PYURF, RPS4Y1, SUMO3, FTL, CUTA, AP2M1, RPS3A, RPL28, RPS20, COX4I1, ACY3, GAPDH, YPEL3, FAU, CST3, NDUFB10, RPL30, UBA52, RPL31, TRAPPC1, COX8A, TMEM258, SLC25A6, ARHGDIB, SLC12A5, RPL41, GGTA1, RPS26, RPL29, RPL22, ROMO1, RPL32, MT-CO2, NDUFA2, PFN1, RPS28, CAPZB, EIF3E, ACTG1, PYCARD, RPL10, RPS19, IFI27L2, MSRB2, EIF1, UXT, TRIR, C19orf53, RPS29, NDUFB11, S100A11, NDUFB7, OST4, NDUFA13, MT-ATP6, RPS3, NSA2, MGST3, MT-ND3, WDR83OS, TNFSF12, RPL13A, GUK1, SOD1, ATP5F1D, RPL18A, COX6C, COX6A1, RPL23, HMGN3, RPL36AL, RPL7, MT-CO3, COX14, EDF1, SELENOH, RPL34, METTL9, RPSA, NOP53, MT-ND4L, UQCR10, ARPC3, MICOS10, CCNI, NINJ1, RPS18, NDUFS5, RPS27A, RPL37, CALM3, RPL36A, RPL23A, NDUFS7, COX5A, HNRNPA1, COPS9, PRDX2, PEBP1, EIF3H, REX1BD, FIS1, ATP5ME, HPGDS, COX7C, HMGB1, SIVA1, HIGD2A, SF3B6, MT-CYB, ANAPC11, BLOC1S1, GSTM3, TMEM14C, FKBP8, UQCRB, FKBP1A, TMSB4X, SCP2, FTH1, RGS10, GPSM3, HMGA1, TMSB10, SF3B5, NPM1, OAZ1, ATP6V1F, TSPO, AKR7A2, BRK1, MYL6, SRP14, CLTA, TOMM7, SNRPD2, GNG5, RPL3, ELOB, NDUFA11, MYL12A, RPS25, ATP5PO, ARLN, YBX1, UCP2, COX7A2L, BRI3, MT-ND1, NACA, TMEM230, NDUFB5, RPS16, RPL21, LAMTOR1, PHPT1, PGLS, RPS10, POLR2J, RPL27, TPT1, TMEM160, NBEAL1, CALM2, SELENOW, NDUFS6, RPS13, LAMTOR4, ETFB, NDUFS8, RPL4, EEF1A1, UQCRH, UQCRQ, SLC25A5, H3-3A, GMFG, C12orf75, RPS9, RPL35A, RHOG, RHOA, TRMT112, RPS12, VAMP8, BIN1, AIF1, BTF3, KRT10, CISD3, COMMD6, RPL39, COX6B1, SUPT4H1, GABARAPL2, ATP5F1E, ADISSP, NDUFA1, RPS23, RPL36, RWDD1, MYL12B, UBL5, FAAP20, CFL1, ATP5MJ, DUSP23, PPIA, SUB1, ATP5MC2, PRDX5, PARK7, PTMA, GYPC, RPS2, RPL27A, AP2S1, IGBP1, BBLN, SEC11A, RPL38, GNG7, RBX1, UBXN1, RPS6, ARL6IP4, RPLP2, PABPC1, UFC1, MT-CO1, TMEM219, MT-ND5, CKB, COX5B, EIF3F, ATP5PD, NDUFA3, RPL11, APRT, ATP5MF, MRPL51, COX7B, SERP1, TYROBP, MT-ND4, DDT, ALKBH7, RPL35, SH3BGRL3, SVBP, RPS15A, ALDH2, NME4, RPL24, RPS15, EIF4B, RPLP1, RPL17, DUT, CSTB, COX16, TXNL4A, TMA7, RPS5, RPS8, NAA38, DYNLRB1, ATP5IF1, UBB, LST1, RPS27, TAF10, CD7, MZT2A, SUMO2, DNPH1, MT-ND2, RPL37A, SH3BGRL, LAMTOR2, ATP5PF, AKR1B1, ISCU, RAB32, EEF1B2, PSMA7, PIH1D1, RPL15, AGR2, TMEM14B, USF2, STMN1, RPL7A, VPS28, GPX1, RPS4X, RPL6, MPC2, SMDT1, NICOL1, LTC4S, EEF1D, RPL12, ATOX1, EEF2, CRYBB1, RPL5, NDUFB4, MZT2B, PHB2, EIF3G, EIF3L, RPL19, BANF1, COXFA4, RPS21, ZNHIT1, RPL26, ABHD17A, RACK1, MMP24OS, RTRAF, PTMS, HMGN2, COPE, RPL13, NDUFC1, RPL10A, HINT1, EIF3K, TMEM256, GNAS, RPS7, RPL14, ARPC2, DNAJC4, DRAP1, SKP1, NDUFB3, VEGFB, HSBP1, NEDD8, SERF2

Column: ALZ-21-e14504-s003.xlsx-Microglia_signatures-Unnamed_22
Genes (1087): APOL6, ZNF24, TAOK3, MYO9B, IL17RA, IL1RN, ID2, CEBPZ, MYDGF, M6PR, AFF4, PTTG1IP, TCF25, NCF1, ADAM17, PDPN, CPM, SRPRA, CEP350, PHC3, LCOR, AAK1, CX3CR1, JUND, TNFSF10, FABP5, CXCL10, EPM2AIP1, UBAC2, PAFAH1B1, HCLS1, RBBP6, SPRY2, NUAK1, GPRIN3, MEF2A, C9orf72, YIPF4, BHLHE41, STAG1, CCL8, IGSF6, ZNF708, LILRB1, FYB1, FUS, EPRS1, SRGAP2, CD14, ATP6AP2, DNAJB11, GRB2, DDX46, SIRPA, CTSD, ITGAV, RIF1, LRRC8C, NKTR, LGALS1, FMNL1, PJA2, CXCR4, CSF2RA, RPS6KA3, HSPA1B, DDX3Y, GAL3ST4, RBMX, GPBP1, ZFHX3, SPECC1, TASL, SRFBP1, EIF4A1, ARHGAP12, BPTF, MLEC, TUT7, TET2, TREM2, CHI3L2, ALPK1, GGA2, PDCD6IP, NCKAP1L, PUM3, KMT2C, TCF4, EIF5B, RAB10, XAF1, LIPA, CLK1, ARHGAP25, TRA2A, PARP14, GAB3, SRSF11, SSR1, HRH2, CCND1, PNISR, IRF1, DDX17, LPP, CTSH, ATP1B1, CREBZF, ASH1L, ITGB1, MYCBP2, PDIA3, HELZ, UGCG, INPP5D, TMEM165, TTC14, SLC38A2, PCM1, NEMF, CDC42SE1, STAT2, CAMK2D, BCLAF1, TLR4, SPCS3, ZFAND5, LRG1, SYPL1, VASP, SLC11A2, FOXN3, ARID3A, MEF2C, THOC1, SURF4, RSAD2, NFKBID, LPAR6, SDF2L1, ATP6AP1, NIPBL, CTSZ, SCPEP1, ATF4, PHIP, CCL4L2, LDHA, PSAP, DMTF1, CNOT2, ERICH1, HLA-B, CCL2, SNX18, APOE, IFI16, NOL8, PPP1R15A, RUNX1, SF1, TRIM38, ATF7IP2, DNM1L, PDIA6, IER5L, C3, HNRNPDL, SAMSN1, ACSL1, RSRC2, CHD9, ANKRD11, SRGN, XRCC5, ZNF217, LMAN1, GTF2I, MAP3K2, SERPINA1, AGO3, HSPD1, RBM6, RASSF8, LUC7L, CCL3, SENP6, LYN, MAGT1, MAP4K4, NR4A2, CYLD, DNAJC10, HYOU1, CLEC7A, LUC7L3, CCNL2, CCL4, BAZ2B, KPNB1, RERE, RAB6A, AKAP17A, CD58, POLR2J3, P4HB, DNAJA1, TAL1, N4BP2L2, ZNF91, KMT2E, PPM1K, ZNF430, G3BP1, YWHAG, GGNBP2, HM13, EIF2AK2, ZNF292, ATG12, B3GNT5, P2RX7, MTSS1, PHACTR1, LAP3, POLK, TMEM144, XRN2, TYMP, NFKBIZ, EIF3A, VPS13C, CYBB, RAPGEF2, SPRED1, RNF13, MERTK, SETX, DNASE2, PIM1, CCL4L1, ITGB2, GCH1, ANKRD44, SLCO2B1, LIMD2, CTNND1, ZSWIM6, ELMO1, GOSR1, SETD5, FNBP4, TGFBR1, SPTLC2, NUCB2, CDV3, CBL, DDX18, RASSF4, P2RY13, BOD1L1, ATP6V0A1, CCR1, NUFIP2, WASHC4, PPP6R2, NLRP3, IDS, TPR, C1QB, TMED5, TRIM13, FAM111A, TLR2, ATP13A3, RHOB, PTPRJ, CANX, MGAT4A, SFT2D2, LNPEP, THOC2, TAOK1, IFI44L, EGR1, DSE, MORF4L2, YME1L1, POU2F2, MTDH, NAIP, ATP6V0B, JAK2, ST8SIA4, PPA1, TM2D2, HLA-DMA, TFRC, SYNRG, OLFML3, NUP62, AP3B1, JMJD1C, KATNBL1, TLR7, PRDM2, SLC25A37, OSTM1, MKNK1, TUBA1A, GOLGB1, BMP2K, SERPINB9, SRSF6, IL1B, TPM3, FOS, APLP2, ARHGAP21, ABR, SCAMP4, ABCE1, PPP1R10, SIGLEC10, ACER3, PTGER4, NCOA7, ERP44, RNF149, RTN4, SLC33A1, LAMP2, PICALM, TMPO, RGS1, CFLAR, SEC62, BTAF1, IFRD1, ASAH1, CMTR2, NASP, HERC4, EHD4, RESF1, IFI6, TUT4, RNF216, NSRP1, CXCL8, PKN2, RPN2, GPNMB, SERPINF1, SPP1, MPHOSPH10, HP1BP3, P2RY6, PHF20, NUMB, KLF3, HNRNPA3, ZNF326, RAB39A, PIP5K1A, BAZ1B, PLEK, BAZ1A, CCT3, NAV3, SMC5, CYFIP1, TACC1, ATP2B1, PLA2G15, NRDC, TPP1, LUZP1, SGK1, P4HA1, WDR11, GON4L, ZNRF2, TMED7, NFAT5, RND3, ZNF638, SAMHD1, CCT6A, RNASET2, JOSD1, HMOX1, HERPUD1, IL6R, ZNHIT6, CTSA, PSEN1, TSC22D2, IFNAR1, KLF2, UBE2J1, CD83, TRIP12, TAF7, LILRB4, PHF3, DUSP1, DOCK10, FAM53C, PSTPIP2, NF1, NRP1, STIP1, LGALS3, STK4, CHORDC1, LAIR1, ESF1, ARID4B, RSF1, CSNK1D, SPATA6, LARP4, MCL1, ATP2A2, ETV6, ZNG1E, DEGS1, SPPL2A, IFIT3, FRMD4A, EML4, LPCAT2, HERC5, USP34, CHD7, DNTTIP2, PTPRE, GATAD1, GALNT1, HTRA1, FCGR2A, SAT1, CEBPD, SOD2, CCT5, MS4A6A, ADAR, ALG2, GLS, SP110, HSPA1A, S100A8, SLC9A9, MCF2L2, KPNA4, GCC2, GNAQ, MTF2, KDM2A, FNDC3B, CLK4, SPRY1, BASP1, HLA-DRB5, TMEM176B, PRPF38B, KCNQ3, JUN, ZFP36L2, IKZF1, NCOA3, FSCN1, PHF14, SRRM1, DERL1, ZMAT1, CACNB4, MRC2, MACF1, PRMT2, SHPRH, MIA3, PDIA4, MOB1B, NRIP1, PPP1R15B, YTHDC1, MATR3, NABP1, GIT2, HLA-A, C5AR1, FCHSD2, DERL2, CD84, CALR, SRSF7, MIDN, NFIC, TNF, SYNCRIP, HSP90B1, SPEN, MAF, SOCS6, EBI3, TFEC, ABI1, RNF213, TM9SF2, SDCCAG8, ARHGAP22, CTSS, DDX3X, PRP4K, COPB1, CEPT1, GRINA, NCK2, RSBN1L, SLC16A3, BTG2, RPN1, XRN1, RBM23, GPATCH2L, ARL6IP1, ERV3-1, NR4A1, SELENOS, IKBIP, REL, RNASEK, ZBTB1, HLA-DRB1, CHCHD7, ZC3HAV1, IL6ST, SORL1, SRSF10, TMEM50B, GRN, IFITM3, MTMR4, WAC, RNF144B, DENND3, ZC3H13, CHD2, CSF1R, DAPP1, LAT2, SAFB2, PRPF40A, CELF1, ATXN2, ZNF655, TLN2, SKAP2, STOM, PRKCA, ZFYVE16, SMG1, FGL2, FERMT3, KIN, CYRIB, MPHOSPH8, ADAM28, UBC, TMEM259, MLXIPL, VSIG4, KIF5B, RHBDF2, H3-3B, SQSTM1, TOPORS, ANKLE2, SEC63, SOCS3, LHFPL2, RTTN, PPIG, TTC17, CTSB, CEBPB, ADAM9, MESD, APPL2, REEP5, CELF2, ROCK1, KIAA0232, SKIL, BLNK, MX2, PDE4B, PURB, ABHD3, ARMCX3, COLGALT1, ADPGK, SAMD8, VMP1, EPC1, NHLRC3, NOP56, CCDC47, EIF4G3, HLA-DMB, PIK3R1, TOR1AIP2, ACAP2, ADAM10, FCGR1A, RDH11, ZNF207, MYO1F, TLR10, EPB41L3, NSD3, PCSK7, PSME2, APBB1IP, DTX3L, ATP8B4, TMF1, RSRP1, SLC4A7, PARP9, HLA-DPA1, DNAJC7, FOSB, DNAJC3, INTS6, ST6GAL1, TMX1, TNFRSF1B, SRRM2, TRIB1, CPEB4, SLC2A5, EP300, HSPH1, MARK3, PABPN1, SLTM, XBP1, TNRC6B, IRF8, CTSL, SMCHD1, STAT3, ATP1A1, SAMD9, ZNF37A, GPR183, ATM, SLC3A2, TMBIM6, KANSL1, CHST11, CD40, UBXN4, DDX39B, C1GALT1, PLAUR, IFI44, DDX5, SREK1, CD53, QKI, RGS12, CALU, TLR1, SUCNR1, GOLGA4, RBM39, TUBB4B, CHSY1, SMC1A, ZNF721, EGR3, GADD45B, PLSCR1, TUBB, HLA-DRA, SNRNP70, ABCA1, IFNGR1, CTTNBP2NL, SON, BACH1, SHTN1, ISG15, PPP4R3A, TAP1, PCF11, RICTOR, B4GALT1, SCIN, PNN, SERINC1, SLC8A1, IFIT2, PBRM1, PPIB, PLXDC2, RBM33, CSNK1A1, PTPRC, MED13L, ATRX, CCNT2, GNB4, IL13RA1, EMC7, ITSN2, PTPN2, IER2, SRSF2, BCL6, MPZL1, COPA, CD74, ORMDL1, WDR74, MFSD12, UPF2, TMX3, TAF1D, HLA-DQB1, CHD1, RBMS1, IVNS1ABP, SFPQ, DIAPH2, ITPR2, GPR84, LCP2, TTC3, TLE4, USP15, ETNK1, HPSE, PNPT1, PPP2R2A, BCL2A1, ARGLU1, DST, ANKRD13D, FAM133B, TCF12, NRP2, TNFSF13B, APC, ETS2, C3AR1, TMCO1, C5orf15, NAMPT, MAT2A, HIVEP3, HAVCR2, HSPA5, GK, ZRANB2, ZNF644, NFATC2IP, SLC11A1, KLF6, TAPBP, AXL, CD69, JKAMP, SWAP70, DDX21, MAFG, CD63, HSPA9, IER5, C1QC, RBM26, HNRNPA2B1, MIS18BP1, DNAJB9, CD68, MDM4, TMEM106A, PPP1R12A, ANKRD12, TSC22D3, SP100, SCARB2, BRD2, LACTB, PAXBP1, FUBP1, CDK12, ACIN1, KLHL5, ZBTB38, IREB2, HSP90AA1, UTP6, JDP2, ZC3H11A, GCNT2, ANKRD17, CD86, ELF1, ITPRIPL2, SSH2, RBM41, ARID4A, RBM25, OS9, USP53, TGOLN2, CMTM6, SLC1A3, NUCLEOLIN, WSB1, PITPNB, DHRS7, FBXL5, ZNF800, ACSL3, IFI30, TMED9, CCL3L1, CSF3R, EWSR1, SLC1A5, ITGAX, APP, IL1A, OTUD1, GLUL, FKBP15, BST2, EIF4A2, RANBP2, RBM47, IRF7, IFI27, ADRB2, DNAJC2, NSD1, RAPH1, SLC39A7, IRF9, PTAFR, CD164, CNOT4, POGZ, MFSD1, STAT1, TAGAP, CCNH, KTN1, LYST, RNMT, NAGK, TNFAIP2, HLA-E, KDELR2, MAML2, DUSP6, TM9SF3, EPSTI1, DNAJB1, IL10RA, MBD4, STX7, SCAMP2, SMARCA5, DNAJB14, MCF2L, TGFBR2, KIDINS220, MCOLN1, HSPE1, CYP20A1, MGAT1, FGD2, FMNL3, ABI2, GGA1, TENT2, H2AC18, MORC3, DDIT3, ZNF267, SETD2, SEC61A1, XPO1, MS4A7, GSTM2, KDM5A, CD46, CYTH4, BRD10, HNRNPH1, EIF5, DDX24, SEC31A, SOAT1, C6orf62, SMURF2, BIN2, FPR1, TRIM22, HSPA13, MX1, ZFP36, NFKB1, ESCO1, LRRFIP1, CEP170, OLR1, TBL1XR1, RBPJ, PMAIP1, ACTR2, MBP, GABARAPL1, ACTR3, SEL1L, DDX60L, S100A9, LGMN, SLC39A10, FCGR3A, CD48, TMEM87A, PELI1, RRBP1, TIMP1, ZNF148, BTG1, CITED2, IPCEF1, DOCK8, ATF5, TRIM44, CD47, FUCA2, KCNJ2, P2RX4, ZNF791, PUM1, NR3C1, KMT2A, TRA2B, RNASE1, ENTPD1, HLA-DPB1, CAPZA1, IER3, TANK, CUL1, GPR65, SELPLG, IFIT1, SAMD9L, GRAMD1A, ARHGAP30, RELB, TRAM1, SRSF5, NCK1, ASCC3, CH25H, SIRAL2, PAG1, ARHGAP26, ARFGAP3, PRR14L, DOCK4, TMEM107, HNRNPAB, TMEM33, ALAS1, DPYSL2, PLK3, U2SURP, UBE2D3, CLTC, MANF, CD9, TMED10, ARID1A, ZNF106, NFE2L2, PDK4, FKBP2, PEAK1, SLC31A2, C1orf56, LRPAP1, SSR3, LMO2, ADGRG1, LPAR5, TNFAIP3, LTBR, EPB41L2, ICAM1, TMEM119, PLA2G7, CDC50A, HNRNPU, SHFL, LIMK2, YJU2B, JUNB, SFMBT2, ZFP36L1, PRRC2C, EVL, IL4I1, BTBD7, PIK3AP1, RGS16, NFKBIA, HLA-C, DHX36, TIFA, LY6E, ATF6, MBNL1, CTSC, LAPTM4A, DDX6, TRIP11, SUSD6, DDIT4, TNFRSF1A, ATP1B3, VASH1, ARHGAP24, MTHFD2, FGD4, PIM3, SH3BP2, RBM5, ZFC3H1, BDP1, PDE3B, ATP6V1B2, PILRA, SF3B1, MAFB, TLR6, HIF1A, RGS2, IWS1, NFKB2, ADAP2, YTHDF2, SCAF11, EDN1, ZKSCAN1, CCL3L3, FMNL2, CDKN1A, RABGGTB, HSPA8, SLC2A3, HSP90AB1, TRIM27, HLA-DQA1, GPATCH8, MRPS5, ANKRD10, ZEB2, CCNL1, NIBAN1, AKAP13, UBE2G2, XIAP, HPS3, CREBRF
